Paper: PMC8541546
Gene lists read by software from the paper's tables and supplementary files (Rummagene). Names were converted to human gene symbols, whatever the organism studied; row order is not kept.

Column: vaccines-09-01118.nxml--Gene
Caption: three programs (Table 1). The 35 selected MUT peptides were then synthesized and confirmed (**Table 2**)  The data of ESI-MS and the HLA-A*0201 binding affinity and stability of the mutant peptidesCalculatedABCA13KMT2DMUC16MUC17NFE2L2PCLOSYNE1TP53COX-2
Genes (9): MUC17 ABCA13 KMT2D SYNE1 TP53 NFE2L2 MUC16 PCLO PTGS2
